Paper: PMC3898812
Gene lists read by software from the paper's tables and supplementary files (Rummagene). Names were converted to human gene symbols, whatever the organism studied; row order is not kept.

Column: 1742-4690-10-160-S3.xls-342_probe_sets-Supplemental_Table_2_Genes_downregulated_in_Th1Th17_versus_Th1_p-value_0_05
Caption: Th1Th17 and Th1 cells, respectively, we used the Affymetrix technology (Gene Chip® Human Genome U1**3**)  Additional file 3: Table S2Probe sets downregulated in Th1Th17 vs. Th1 cells. Sorted Th1Th17 and Th1 cell subsets from four HIV-uninfected donors were stimulated via CD3/CD28 for 3 days. Total RNA was extracted and reverse transcribed into cDNA to be hybridized on Human U133 Plus 2.0 including >47,000 probe sets per chip (Affymetrix). One-way ANOVA analysis was performed to identify differentially expressed genes (p-value <0.05). Shown is the list of the 342 probe sets with a preferential expression in Th1 vs. Th1Th17, corresponding to 268 known genes and 74 unknown transcripts  Click here for file
Genes (201): AARS1, AASDH, ABCB9, ABRAXAS1, ACTN1, ACY1, ALCAM, AOAH, ARHGAP26, ARL2, ASPRV1, ASRGL1, ATG5, ATP6V1E2, B4GALT6, BAZ2B, BCAS3, BCL2L14, BRD3, C1orf21, C21orf58, C5orf34, CADM1, CBR4, CCDC28B, CCL17, CD109, CDH1, CEP19, CEP70, CFAP44, CFI, CHDH, CLC, CNKSR2, COA5, COX20, CPNE8, CPT2, CREB3L4, CRTC3, CTBP2, CTPS2, CXCL10, CXCR5, CYSLTR1, DAPK1, DCP2, DENND10, DENND5A, DIP2B, DLC1, DSTN, DYNC2LI1, EEIG2, EPB41L5, ETS2, FAM110B, FAM234A, FANCL, FBXO31, FCRL3, FGR, FUCA1, GATA3, GCLM, GNA11, GPA33, GRK5, H1-0, HBB, HBD, HDC, HECTD2, HLA-DOA, HMMR, HSD17B6, HTATIP2, ICA1L, IDH2, IFI27, IFT74, IFT81, IL17RB, IL4, IL5, INSM1, IRF2BPL, ISYNA1, JHY, KANK2, KATNBL1, KCNS2, KLHDC8A, KLRK1, KRCC1, KYNU, LAIR2, LIMA1, LYL1, LYPLAL1, MACO1, MAGEF1, MAN2A1, MAP1B, MAP7, MARCKSL1, MATK, MCOLN2, MDP1, MFSD8, MIDEAS, MLH1, MND1, MTURN, MYEF2, MYO3B, NEK6, NFIA, NFU1, NHS, NPM3, NT5DC1, NUDT18, PAQR8, PARP11, PARVG, PECAM1, PEG10, PEX1, PIWIL2, PJVK, PLA2G4A, PM20D2, POLI, POLR3K, PPP2R3B, PRIMPOL, PROM1, PRR5L, PTK2, PXYLP1, RABGAP1, RAPH1, RBM47, RIDA, RLN2, RNF125, RNF135, RNPC3, RYK, SAV1, SELENON, SEMA4A, SENP8, SERPINB6, SESN2, SIPA1L1, SLAMF7, SLC25A37, SLC37A3, SMAD2, SNN, ST8SIA1, SUOX, SYPL1, TAF15, TIAM2, TIGIT, TMEM267, TMEM67, TP53BP2, TPRG1, UBAC1, USP51, VNN2, WDR41, XCL1, YAP1, ZBTB21, ZFP69, ZFP82, ZKSCAN7, ZMAT1, ZNF107, ZNF175, ZNF184, ZNF226, ZNF273, ZNF347, ZNF382, ZNF443, ZNF512, ZNF586, ZNF596, ZNF688, ZNF763, ZNF80, ZNF827, ZNF829, ZNF844

Column: 1742-4690-10-160.nxml--Gene_symbol
Caption: Th1 cells, respectively, we used the Affymetrix technology (Gene Chip® Human Genome U133 Plus **2**)  Selected genes downregulated in Th1Th17 vs. Th1XCL1IL5KLRK1LAIR2IL4TIGITCDH1IL17RBCXCL10FCRL3IL-17RBSLAMF7PTK2CXCR5ZNF80CADM1CD109SERPINB6PECAM1NFIATIAM2BCL2L14ACPL2IFI27CCL17ALCAMH1F0PLA2G4AHTATIP2SMAD2ISYNA1ZNF827TAF15GATA3HLA-DOAZNF642GRK5ZNF167AARSMARSZNF107ZNF443
Genes (40): AARS1, ALCAM, BCL2L14, CADM1, CCL17, CD109, CDH1, CXCL10, CXCR5, FCRL3, GATA3, GRK5, H1-0, HLA-DOA, HTATIP2, IFI27, IL17RB, IL4, IL5, ISYNA1, KLRK1, LAIR2, NFIA, PECAM1, PLA2G4A, PTK2, PXYLP1, SERPINB6, SLAMF7, SMAD2, TAF15, TIAM2, TIGIT, XCL1, ZFP69, ZKSCAN7, ZNF107, ZNF443, ZNF80, ZNF827

Column: 1742-4690-10-160-S2.xls-438_probe_sets-Supplemental_Table_1_Genes_upregulated_in_Th1Th17_versus_Th1_p-value_0_05
Caption: Th1 cells, respectively, we used the Affymetrix technology (Gene Chip® Human Genome U133 Plus **2**)  Additional file 2: Table S1Probe sets upregulated in Th1Th17 vs. Th1 cells. Sorted Th1Th17 and Th1 cell subsets from four HIV-uninfected donors were stimulated via CD3/CD28 for 3 days. Total RNA was extracted and reverse transcribed into cDNA to be hybridized on Human U133 Plus 2.0 including >47,000 probe sets per chip (Affymetrix). One-way ANOVA analysis was performed to identify differentially expressed genes (p-value <0.05). Shown is the list of the 438 probe sets with a preferential expression in Th1Th17 vs. Th1, corresponding to 392 known genes and 46 unknown transcripts  Click here for file
Genes (289): ABCB1, ABR, ABTB3, ACAP3, ADAM12, ADAM18, ADAM23, ADAM8, ADPRH, AFDN, AGAP2, ANK1, ANKRD28, ANTXR2, APBA1, AQP3, ARHGAP23, ARL17B, ARL3, ARPP19, ATF5, AZU1, B3GALT2, BLTP1, BMAL1, C19orf47, C2CD4A, C3AR1, CAMTA1, CASK, CASP4, CCL20, CCR2, CCR6, CCSAP, CD2, CD28, CD40LG, CD79B, CD80, CDH23, CEACAM1, CELF2, CEMP1, CEP43, CERK, CHRNA3, CITED2, CMA1, CMBL, CMTM6, COL5A3, CORO2A, CPD, CPPED1, CRHR1, CSF2, CST6, CTSC, CTSH, CXCR6, CYP26B1, CYP27B1, CYP2E1, CYP2J2, CYTH3, DCAKD, DENND1B, DGKE, DMD, DNAH8, DOC2B, DPP4, DSE, DUSP1, ELOVL4, ELOVL6, ENPEP, ENPP7, EPB41L2, EXT1, FAM120AOS, FAM219B, FAM3C, FAM50B, FAM89B, FASLG, FEZ1, FHL1, FLT3LG, FOXN2, FOXN4, FRY, FURIN, GALNT10, GAS2L1, GEMIN8, GH1, GLS, GPHN, GUCY2C, HEBP2, HIC1, HIPK2, HOMER3, HPGD, HSPA1A, HYCC1, IGFBP3, IGL, IKZF1, IL12RB1, IL15, IL17A, IL17F, IL18RAP, IL1R1, IL2, IL22, IL23R, IL26, INPP4A, INSL3, ITGB4, KAT2B, KATNAL1, KCNA5, KCNC3, KCNIP2, KCNN4, KCP, KCTD7, KIAA1217, KIF5C, KIFAP3, KLF11, KLRB1, KYAT1, LAMA2, LGALS3, LIMK1, LMO4, LONRF3, LPCAT4, LRP12, LRRN4, LST1, LTB, MAN2A2, MAP3K4, MAPKAPK2, MATN2, MAZ, MCAM, ME1, MGAT4A, MKNK1, MRPS12, MRPS6, MTERF2, MYH6, MYO5A, NCF4, NECTIN2, NEDD9, NLRP12, NOX1, NPAS1, NR2F6, NRIP1, NSG1, ODAPH, OGFRL1, OLAH, OMP, OSBPL3, OTUB2, PARP15, PCGF3, PCSK5, PDE4DIP, PDGFA, PDLIM4, PDLIM7, PERP, PHLDA1, PHTF2, PLCB1, PLN, PODXL2, POLR3G, POLRMT, PPARA, PPARG, PRKAB1, PSPN, PTBP3, PTEN, PTPN13, PTPRJ, PWP2, PXDC1, QKI, RAC2, RAPGEF1, RAPGEF3, RASGEF1C, RBMS1, RCHY1, RDH8, RDX, RGS14, RGS19, RHNO1, RNF130, RNF149, RNF157, RORA, RORC, RPS6KA1, RPS6KA3, RUNX1, S100A4, SCRN1, SDE2, SFMBT2, SGCZ, SH3BP1, SHANK1, SIK3, SLC12A2, SLC12A4, SLC5A9, SMG7, SMPD1, SOX15, SOX7, SPART, SPATA21, SPMIP3, SPOCK2, SPTAN1, SPTY2D1, SRPX, SSBP3, STMN4, SUN5, TANC1, TBC1D2, TBX1, TBXAS1, TCP11L1, TESK1, TGFBR1, TGFBR2, THY1, TMC6, TMED8, TNFRSF25, TNFSF13B, TPBG, TRA, TRD, TRIM3, TRIM8, TRIQK, TRPS1, TSHZ3, TSPAN11, TSPAN15, TTC39C, TUBGCP6, UBE2W, UBXN10, VIM, VSX1, VWF, WDFY3, WDR6, XYLT1, YAF2, ZAN, ZBED5, ZBTB12, ZBTB24, ZC3H12A, ZFAND5, ZNF532, ZNRF1
